Paper: PMC6697733
Gene lists read by software from the paper's tables and supplementary files (Rummagene). Names were converted to human gene symbols, whatever the organism studied; row order is not kept.

Column: 41598_2019_48302_MOESM5_ESM.xls-Table_S7-Table_S7
Caption: all genes that encode the core histone proteins and histone H1 (See Supplementary Table **S4**)  Supplementary Table 4
Genes (65): H1-1, H1-2, H1-3, H1-4, H1-5, H1-6, H2AC1, H2AC11, H2AC12, H2AC13, H2AC14, H2AC15, H2AC16, H2AC17, H2AC18, H2AC19, H2AC20, H2AC21, H2AC25, H2AC4, H2AC6, H2AC7, H2AC8, H2BC1, H2BC11, H2BC12, H2BC13, H2BC14, H2BC15, H2BC17, H2BC18, H2BC21, H2BC26, H2BC3, H2BC5, H2BC9, H3-4, H3C1, H3C10, H3C11, H3C12, H3C13, H3C14, H3C15, H3C2, H3C3, H3C4, H3C6, H3C7, H3C8, H4C1, H4C11, H4C12, H4C13, H4C14, H4C15, H4C16, H4C2, H4C3, H4C4, H4C5, H4C6, H4C7, H4C8, H4C9
